Paper: PMC9550239
Source: Rummagene, which extracts columns of genes from supplementary tables. Genes are given as human symbols even where the study used another organism, and not in the table's order.

Column: aging-14-204292-s003.docx-0-Gene
Caption: results showed that 335 common DEGs were significantly associated with OS (p < 0.05, **Supplementary Table 2**)
Genes (213): C1QC MT-ND6 NRGN ITPRIPL2 CYRIA GNAI1 EGFL7 CYP2C8 H3C8 CCN2 RHBDF2 CYSLTR1 LDOC1 H2AC7 CYGB RASAL2 NAV1 HLA-DQA1 HGF PTGS1 H2BC10 SH2D4B LCN8 MKRN3 HHEX TP53I11 SDK2 DUSP26 GAPT CD22 PDE4B CD19 NPR1 DIRAS1 PAX5 LPCAT2 EBF1 PEX5L CD9 CD1E RIPK2 CORO2B TNS3 TCL1B NDST3 SDC2 NCF4 LTBR ALDH1A2 NHERF2 TNFSF12 MEF2C GPR87 CSF3R TUSC3 CEACAM6 PTCRA MS4A7 HLA-DQA2 RNF150 TLR10 H1-5 GNG11 H2AC21 SLIT1 ZNF467 CD74 GXYLT2 BANK1 BTK TYROBP IL1B TCL1A CHRNA3 MS4A6A SCHIP1 TMPRSS15 LILRB2 LILRB1 PDLIM1 ICOSLG PLD4 LDLRAD2 BCL3 MT-ND4 CD34 THEMIS2 KCNA5 TNNI2 LRRK1 HLA-DQB1 TMEM273 IL13RA1 CALHM6 RAB17 SERPINI2 GIPC3 HLA-DOA SPI1 WFS1 H1-3 MS4A1 SERPINB6 H4C5 HLA-DRB5 TBXA2R ADCY9 CD300LF HLX GLP1R MS4A4A CIITA CYB5R2 ILDR2 ROBO4 EMP2 SPATC1 ADGRB2 LAMC1 LRP3 PANX2 CDK14 EPHA7 MS4A4E LARGE1 PSD3 POPDC1 LILRB4 MS4A14 HLA-DRB1 ELOVL4 CHST15 BMP2 CLEC4E H3C7 H1-4 SPSB4 HLA-DQB2 HLA-F POF1B ECM1 LY86 RIN2 HLA-DPA1 HTRA3 PLVAP KLF2 RBM47 VPREB3 CDH2 OGFRL1 MT-ATP8 MACROD2 CYTL1 NGFR CD33 CRMP1 CXCL16 ZNF296 MMP17 ZC3H12D CYBB S100A16 PCDH10 OR5P3 IQSEC2 KLF11 PPP1R1C FFAR1 LILRA1 LCN6 MN1 FOLR2 OVCH2 H4C1 NOTCH3 JCHAIN DIPK1C HBEGF SHISAL1 VENTX IRAK3 GNG7 HLA-DMB NOS2 STK32B AJAP1 PPP2R2C ZNF703 SERPING1 H3C4 GSN FUT7 PABPC4L H4C13 ADGRD1 LILRA2 CD86 TLR2 TENM4 FAT1 H2BC17 HLA-DMA HLA-DPB1 SLC2A5 NPY CLEC14A JUP HLA-DRA C1QTNF4 BLNK CD1B ALOX5
